Gene lists read by software from the paper's tables and supplementary files (Rummagene). Names were converted to human gene symbols, whatever the organism studied; row order is not kept.

Genes (7): ALK, MET, NTRK1, NTRK2, NTRK3, RET, ROS1
Column: v1.xml-TABLE_1-Gene_fusion

Paper: PMC8215617
